Paper: PMC10936596
Gene lists read by software from the paper's tables and supplementary files (Rummagene). Names were converted to human gene symbols, whatever the organism studied; row order is not kept.

Column: KEPI_19_2326868.nxml-Table_1-Gene
Genes (9): IGF2BP1, IGF2BP2, IGF2BP3, NCOA4, YTHDC1, YTHDC2, YTHDF1, YTHDF2, YTHDF3

Column: KEPI_19_2326868.nxml-Table_2-Name
Genes (14): ATG5, FTH1, FTL, IGF2BP1, IGF2BP2, IGF2BP3, METTL3, NCOA4, PTGS2, YTHDC1, YTHDC2, YTHDF1, YTHDF2, YTHDF3
